Paper: PMC7787082
Source: Rummagene, which extracts columns of genes from supplementary tables. Genes are given as human symbols even where the study used another organism, and not in the table's order.

Column: v1.xml-Table_3-Target
Genes (6): SMAD1, SMAD2, SMAD3, SMAD4, SMAD5, SMAD7
